Paper: PMC6173160
Source: Rummagene, which extracts columns of genes from supplementary tables. Genes are given as human symbols even where the study used another organism, and not in the table's order.

Column: peerj-06-5703-s005.xlsx-Sheet1-Well_1
Caption: The raw data of qRT-PCR result of miR-200-3pRaw data of RNA transcript levels of miRNA-200-3p in the intestine of NA and DA groups respectively  Click here for additional data file
Genes (13): ACKR2 ARHGEF15 ATP5PF C4A C5 C6 C6orf47 CLIC1 F5 GPANK1 HMX1 MAB21L3 TWF1
